Paper: PMC10624613
Gene lists read by software from the paper's tables and supplementary files (Rummagene). Names were converted to human gene symbols, whatever the organism studied; row order is not kept.

Column: 41375_2023_2020_MOESM2_ESM.xlsx-Table_5_Venn_Overlaps-Up_in_shFBXO21_55
Caption: A FBXO2**1**  Supplemental Tables
Genes (244): ABCA12 ABHD10 ABHD14B ACADS ADGRE5 ADGRL2 AHNAK AK3 ALAD ALDH1B1 ALDOC AMOT ANXA2 ANXA4 AP3S1 APOA1 ARF6 BASP1 BCAS3 BCAT1 BLVRA BLVRB BPNT1 C12orf57 C1orf50 CA2 CAMK2D CAPG CAST CBX4 CCDC137 CCDC90B CD109 CD44 CDK2 CEP170 CHCHD10 CHSY1 CNDP2 CNN3 CPPED1 CRABP1 CREB1 CTCF CUX1 CWC15 DDHD1 DENND3 DHRS9 DHTKD1 DOCK5 DOK2 DPP7 ECI1 EEF1A2 EGFLAM EHHADH EIF2B4 EIF4E2 EMB EML4 ENDOD1 ENO2 EPHX2 ERLIN1 EVI2B FBXO43 FDXR FES FLNB FOXK1 GAMT GATAD2B GCAT GCLC GEMIN2 GMPPB GNA11 GRN GSR GTF2F2 H1-0 H1-2 H1-4 H1-5 H6PD HAAO HACL1 HECA HERC4 HLA-B HMGCL HNRNPU IAH1 IBA57 IMPACT IRAG2 IRAK3 ISOC2 ITGAL ITGAM ITGB2 KIF22 KIF2C KNOP1 KPNA1 LACTB2 LAMTOR1 LGALS3 LILRB4 LIPA LMBRD2 LNPEP LRRC8C LYPLA2 LYZ MAN2C1 MAP2K2 METTL15 MGST1 MICALL1 MPI MRC2 MSI2 MT-ND1 MT-ND5 MT1E MT1X MYADM MYL12B MYO6 MYO9B N4BP1 NDUFA13 NDUFAF4 NDUFB4 NDUFS4 NDUFS8 NFKB1 NIBAN2 NLRX1 NOL6 NUDT14 NXN OGA OSBPL1A OTULIN PAPSS1 PARP14 PAXBP1 PCCA PCK2 PDCD10 PEA15 PEPD PEX14 PGGT1B PI4KB PIK3R1 PKM PLCB3 PODXL2 PPME1 PPP1CB PRKAB1 PRKACA PRMT9 PRPF38B PSMB9 PTK2 PTK2B PTMS PTPN23 PUF60 QRICH1 RAB29 RAP1GDS1 RBM39 RCN1 RCN2 RCSD1 RFX5 RHOC RIN1 RINT1 RNF31 RPL36AL RPRD1B RPS27L RRP8 RUNX3 S100A10 SAP30BP SDHAF2 SDR39U1 SERPINB1 SFXN3 SGTB SH3BGRL SIAE SLC25A15 SLC30A6 SLC4A7 SORD SPAG9 SPN STK24 STRIP1 STX12 STX3 SUMF2 TAF15 TAP1 TAP2 TFCP2 TFEB TIMM8A TLK2 TLR2 TMT1B TOMM34 TPD52 TPM2 TPM4 TPRKB TRIM13 TUBGCP3 TUBGCP6 TXLNA UFSP2 UGDH UQCRC1 UROS VAV2 VIM VPS25 VPS28 VPS33A VPS37B WTAP ZC3H14 ZC3H7A ZNF598 ZNRF2

Column: 41375_2023_2020_MOESM2_ESM.xlsx-Table_5_Venn_Overlaps-Cytosolic
Caption: A FBXO2**1**  Supplemental Tables
Genes (1916): AACS AAGAB AARS1 AARS2 AASDHPPT ABCB10 ABCB7 ABCD3 ABCE1 ABCF1 ABCF2 ABHD10 ABHD14B ABI1 ABR ACAA1 ACAA2 ACACA ACAD9 ACADM ACADS ACADVL ACAT1 ACAT2 ACBD3 ACLY ACO1 ACO2 ACOT1 ACOT7 ACOT8 ACOT9 ACOX1 ACOX3 ACP1 ACSF2 ACSL1 ACSL4 ACSS1 ACTB ACTC1 ACTN1 ACTN4 ACTR10 ACTR1A ACY1 ADA ADD1 ADD2 ADH5 ADPRS ADSS2 AFG2A AFG2B AFG3L2 AGL AGPAT1 AGPAT5 AGPS AHCY AHCYL1 AHSA1 AIFM1 AK1 AK2 AK3 AK4 AKAP1 AKR1A1 AKR1B1 AKR1C3 AKR7A2 AKT1 ALAD ALDH16A1 ALDH18A1 ALDH1B1 ALDH1L2 ALDH2 ALDH3A2 ALDH4A1 ALDH6A1 ALDH9A1 ALDOA ALDOC ALG1 ALG9 AMPD2 ANAPC11 ANKFY1 ANKS1A ANP32A AP1B1 AP1G1 AP1G2 AP1M1 AP1S1 AP2A1 AP2A2 AP2M1 AP2S1 AP3D1 AP3M1 AP3S1 APBB1IP APEH API5 APLP2 APOBEC3B APRT ARAP1 ARCN1 ARF1 ARF3 ARF4 ARF5 ARFGAP1 ARFIP1 ARHGAP1 ARHGAP15 ARHGAP17 ARHGAP19 ARHGAP23 ARHGAP25 ARHGAP30 ARHGAP4 ARHGAP45 ARHGDIA ARHGDIB ARHGEF1 ARHGEF10 ARHGEF2 ARHGEF6 ARHGEF7 ARIH1 ARL1 ARL2 ARL3 ARL6IP1 ARL6IP5 ARMC10 ARMC6 ARPC1B ARPC2 ARPC3 ARPC4 ARPC5 ARPC5L ARRB1 ARSB ASAH1 ASCC3 ASMTL ASNS ASPSCR1 ASS1 ATAD3A ATG13 ATG3 ATG4A ATG4B ATG7 ATIC ATL3 ATP2A2 ATP5F1A ATP5F1B ATP5F1C ATP5F1D ATP5IF1 ATP5MC1 ATP5ME ATP5MF-PTCD1 ATP5MJ ATP5PB ATP5PD ATP5PF ATP5PO ATP6V0D1 ATP6V1B2 ATP6V1C1 ATP6V1D ATP6V1E1 ATP6V1F ATP6V1G1 ATP6V1H ATPAF1 ATXN10 AUP1 AZIN2 AZU1 B3GAT3 BABAM2 BAG1 BAG2 BAG3 BAG4 BAG5 BAK1 BAX BCAP29 BCAP31 BCAT1 BCAT2 BCKDHB BCKDK BCS1L BET1 BID BIRC6 BLMH BLOC1S1 BLOC1S2 BLVRA BLVRB BNIP2 BPNT2 BRK1 BROX BTK BZW1 BZW2 C12orf57 C1QBP C8orf82 CA2 CAB39 CAD CALR CALU CAMK1 CAMK2D CAND1 CANX CAPN1 CAPN2 CAPNS1 CAPZA1 CAPZA2 CAPZB CARD9 CARHSP1 CARS1 CARS2 CASP1 CASP3 CASP9 CAST CAT CBR4 CCAR2 CCDC22 CCDC43 CCDC90B CCNB1 CCS CCT2 CCT3 CCT4 CCT5 CCT6A CCT7 CCT8 CD2AP CDC123 CDC37 CDC42 CDS2 CDV3 CELF1 CEP43 CEPT1 CERT1 CES1 CFAP20 CGAS CHCHD10 CHCHD2 CHCHD3 CHERP CHMP2A CHMP3 CHMP4A CHMP4B CHMP5 CHMP7 CHP1 CHSY1 CHUK CIAPIN1 CIP2A CISD2 CKAP4 CLASP1 CLINT1 CLN3 CLN6 CLPP CLPX CLUH CLYBL CNDP2 CNN2 CNN3 CNOT1 CNOT10 CNOT11 CNOT3 CNOT9 CNP CNPY3 COA3 COA6 COASY COG2 COG3 COG4 COG5 COG6 COG7 COLGALT1 COLGALT2 COMMD4 COMMD7 COMT COPA COPB1 COPB2 COPE COPG1 COPG2 COPS2 COPS3 COPS4 COPS7A COPS7B COPZ1 COQ3 COQ9 CORO1A CORO1B CORO1C COTL1 COX11 COX15 COX17 COX20 COX4I1 COX5A COX5B COX6A1 COX6B1 COX6C COX7A2 COX7A2L COX7C COXFA4 CPNE2 CPNE3 CPOX CPPED1 CPT1A CPT2 CRABP1 CRAT CRIP1 CRIPT CRK CRKL CRYZL1 CS CSDE1 CSK CSNK1A1 CSNK2B CSTA CSTB CTIF CTPS2 CTSA CTSB CTSC CTSG CUTA CYB5A CYB5B CYB5R3 CYB5R4 CYC1 CYCS CYFIP1 CYP2S1 CYP51A1 CZIB DAD1 DAP3 DARS1 DARS2 DBI DBNL DBT DCAF7 DCTN5 DCTN6 DCTPP1 DCXR DDAH1 DDAH2 DDHD2 DDOST DDT DDX3X DDX3Y DDX42 DECR1 DENND3 DENND4C DERA DERL1 DGKA DGKZ DGLUCY DHPS DHRS1 DHRS4 DHRS7B DHRS9 DHTKD1 DHX29 DHX36 DIABLO DIAPH3 DIMT1 DLAT DLD DLST DMAC2 DNAAF5 DNAJA3 DNAJB11 DNAJC1 DNAJC11 DNAJC13 DNAJC19 DNAJC3 DNAJC7 DNASE2 DNM1L DNM3 DNPEP DOCK10 DOCK2 DOCK5 DOCK8 DOHH DOP1B DPH2 DPH5 DPM1 DPP3 DPP7 DPP9 DPYD DPYSL2 DRG1 DRG2 DSTN DTYMK DYNC1H1 DYNC1I2 DYNC1LI1 DYNC1LI2 DYNLL1 DYNLL2 DYNLRB1 DYNLT1 EARS2 EBAG9 ECH1 ECHDC1 ECHS1 ECI1 ECPAS EDC3 EDC4 EEF1A1 EEF1A2 EEF1B2 EEF1D EEF1E1 EEF1G EEF2 EEFSEC EFL1 EHD1 EHHADH EIF1 EIF1AX EIF2A EIF2B1 EIF2B2 EIF2B3 EIF2B4 EIF2B5 EIF2D EIF2S1 EIF2S2 EIF2S3 EIF3A EIF3B EIF3C EIF3D EIF3F EIF3G EIF3H EIF3J EIF3K EIF3L EIF3M EIF4A1 EIF4A2 EIF4B EIF4E EIF4E2 EIF4EBP1 EIF4ENIF1 EIF4G1 EIF4G2 EIF4G3 EIF5 EIF5A EIF5B EIF6 EIPR1 ELAVL1 ELMO1 ELMO2 ELP1 ELP2 ELP4 EMC4 EMC7 EML2 EML4 ENO1 ENO2 ENOPH1 ENSA EPHX1 EPHX2 EPRS1 EPS15 ERAL1 ERBIN ERGIC3 ERLEC1 ERLIN2 ERO1A ERP29 ERP44 ESD ESYT1 ETF1 ETFA ETFB ETFDH ETHE1 EXOC1 EXOC2 EXOC4 EXOC5 EXOC7 FABP5 FAH FAM162A FAM91A1 FAR2 FARSA FARSB FASN FASTKD3 FASTKD4 FAU FBXO22 FBXO7 FDFT1 FDPS FDXR FERMT3 FES FGD3 FH FHOD1 FKBP1A FKBP2 FKBP8 FLNB FMNL1 FMR1 FN3KRP FNDC3B FNTA FNTB FOXRED1 FPGS FSCN1 FTL FUCA1 FUNDC2 FXR1 FXR2 G3BP2 G6PD GAA GABARAP GALC GALE GALK1 GALK2 GALM GALNT2 GALT GAMT GAN GANAB GAPDH GAPVD1 GARS1 GART GATB GATM GBA1 GBE1 GBF1 GCAT GCDH GCLC GCLM GCN1 GCSH GDAP1 GDI2 GET4 GFM1 GFPT1 GGA2 GGA3 GGACT GGCT GGH GGPS1 GHITM GIGYF2 GLA GLB1 GLG1 GLMN GLO1 GLOD4 GLRX GLRX3 GLRX5 GLS GLUD1 GM2A GMDS GMFB GMFG GMIP GMPPA GMPPB GMPR2 GNAI3 GNPNAT1 GNS GOLGA2 GOLGA3 GOLM1 GOLPH3 GOLPH3L GOLT1B GOPC GORASP2 GOSR1 GOT1 GOT2 GPAA1 GPD1L GPD2 GPX1 GPX4 GRB10 GRB2 GRHPR GRK2 GRPEL1 GRSF1 GSPT1 GSR GSS GSTCD GSTK1 GSTM1 GSTM3 GSTO1 GSTP1 GSTZ1 GTF2A1 GTPBP1 GTPBP10 GTSF1 GUSB GYG1 GYS1 H6PD HAAO HACD3 HACD4 HACL1 HACL2 HADH HADHA HADHB HARS1 HARS2 HAUS2 HAUS6 HBS1L HCCS HCK HDDC2 HDHD2 HDHD3 HDHD5 HEATR5B HEBP1 HEBP2 HECTD3 HEMK2 HERC1 HERC2 HERC4 HEXA HEXB HIBCH HIKESHI HINT2 HINT3 HK1 HK2 HM13 HMBS HMGCL HMGCS1 HMOX2 HNMT HPCAL1 HPRT1 HPS5 HPS6 HSD17B10 HSD17B11 HSD17B12 HSDL2 HSP90AA1 HSP90AB1 HSP90B1 HSPA13 HSPA14 HSPA4 HSPA4L HSPA5 HSPA8 HSPA9 HSPB1 HSPBP1 HSPD1 HSPE1 HSPH1 HTRA2 HYOU1 HYPK IAH1 IARS1 IARS2 IBA57 IDH1 IDH2 IDH3A IDH3B IDH3G IDI1 IER3IP1 IFI30 IGBP1 IGF2BP2 IKBIP IKBKB ILKAP IMMT IMPA1 IMPA2 IMPACT IMPDH1 IMPDH2 INF2 INPP5D INTS14 IQGAP1 IRAG2 IRAK3 IREB2 ISOC1 ISOC2 IST1 ITPA ITPR1 ITPR2 IVD JPT2 KARS1 KATNA1 KATNB1 KGD4 KIF2A KIF5B KLC1 KRT1 KRT10 KRT9 KYAT3 KYNU L2HGDH LACTB LACTB2 LAMTOR2 LAMTOR3 LAMTOR5 LAP3 LARP1 LARP4 LARP4B LARS1 LASP1 LCP1 LCP2 LDAH LDHA LDHB LETM1 LGALS9C LIMA1 LIPA LLGL2 LMAN1 LMAN2 LMO7 LNPEP LONP1 LPCAT1 LPCAT2 LRCH3 LRCH4 LRRC14 LRRC41 LRRC59 LRRFIP1 LSP1 LSS LTA4H LYN LYPLA1 LYPLA2 LYPLAL1 LYST M6PR MACF1 MAGEB2 MAIP1 MAN2B1 MAN2B2 MAN2C1 MAP1B MAP1S MAP2K1 MAP2K2 MAP2K3 MAP2K4 MAP4 MAPK1 MAPK14 MAPK9 MAPKAPK5 MAPRE1 MAPRE2 MARCHF5 MARK2 MARS1 MASTL MAT2A MAT2B MAVS MCAT MCFD2 MCRIP2 MCTS1 MCU MDH1 MDH2 ME1 ME2 MEA1 MECR MEMO1 METAP1 METAP2 MFN1 MFSD1 MGAT2 MGST1 MIA2 MIA3 MICAL1 MICALL1 MICOS13 MICU1 MIMS1 MINK1 MIPEP MIX23 MKLN1 MMUT MOB1B MOB4 MOGS MON1B MON2 MPDU1 MPI MPO MPST MRM3 MRPL1 MRPL10 MRPL11 MRPL12 MRPL13 MRPL14 MRPL15 MRPL19 MRPL20 MRPL21 MRPL24 MRPL28 MRPL3 MRPL34 MRPL36 MRPL37 MRPL38 MRPL39 MRPL4 MRPL40 MRPL42 MRPL44 MRPL45 MRPL46 MRPL47 MRPL49 MRPL51 MRPL52 MRPL55 MRPL9 MRPS11 MRPS16 MRPS17 MRPS18C MRPS22 MRPS23 MRPS24 MRPS25 MRPS27 MRPS28 MRPS30 MRPS31 MRPS33 MRPS34 MRPS35 MRPS5 MRPS6 MRPS9 MRRF MRTO4 MSI2 MSRA MSRB2 MSTO1 MT-ATP6 MT-CO1 MT-ND1 MT-ND2 MT-ND5 MTCH1 MTCH2 MTDH MTHFD1 MTHFD1L MTM1 MTMR14 MTX2 MVK MYH10 MYH9 MYL12A MYL12B MYL6 MYO18A MYO1C MYO1E MYO1F MYO1G MYO6 MYO9B MZT2B N4BP1 NAA25 NAA35 NAA50 NACA NADK2 NAGA NANS NAP1L4 NAPA NAPG NAPRT NARS1 NAT1 NBEAL2 NCALD NCF2 NCF4 NCK2 NCLN NDOR1 NDRG3 NDUFA12 NDUFA13 NDUFA2 NDUFA5 NDUFA6 NDUFA7 NDUFA8 NDUFA9 NDUFAB1 NDUFAF2 NDUFAF4 NDUFAF6 NDUFB1 NDUFB10 NDUFB11 NDUFB3 NDUFB4 NDUFB5 NDUFB7 NDUFB8 NDUFB9 NDUFC2-KCTD14 NDUFS1 NDUFS2 NDUFS3 NDUFS4 NDUFS5 NDUFS6 NDUFS8 NDUFV1 NDUFV2 NECAP2 NEDD4L NFU1 NHLRC2 NIBAN1 NIBAN2 NIPSNAP1 NIT1 NIT2 NLN NLRX1 NME1 NME1-NME2 NNT NOP53 NOSIP NPEPPS NPRL3 NRDC NSDHL NSF NSMAF NT5C NT5C2 NUBP1 NUDC NUDCD2 NUDCD3 NUDT14 NUDT16L1 NUDT3 NUDT5 NUFIP2 NUP85 OAT OCIAD1 OCIAD2 OGA OGDH OGT OLA1 OPA1 OPA3 OPLAH OSBP OSBPL1A OSTC OSTM1 OTUB1 OTULIN OVCA2 OXA1L OXCT1 P4HA1 P4HTM PABPC1 PABPC4 PACSIN2 PAFAH1B2 PAFAH1B3 PAICS PAIP1 PAIP2 PAK2 PAPSS1 PAPSS2 PARP14 PARVG PAXX PBK PCCA PCCB PCK2 PCM1 PCMT1 PCNT PCYOX1 PCYT2 PDAP1 PDCD10 PDCD6 PDCD6IP PDCL3 PDE12 PDHA1 PDHB PDHX PDIA3 PDIA4 PDIA5 PDIA6 PDK3 PDLIM1 PDLIM5 PDLIM7 PDXDC1 PDXK PEA15 PEBP1 PEDS1-UBE2V1 PEPD PEX11B PEX14 PEX19 PEX5 PFAS PFDN1 PFDN2 PFDN4 PFDN6 PFKL PFKP PFN1 PGAM1 PGAM5 PGD PGGT1B PGK1 PGLS PGM1 PGM2 PGM3 PGP PGPEP1 PHB2 PHGDH PHKA1 PHKB PHLPP1 PHPT1 PI4KA PI4KB PICALM PIEZO1 PIGK PIGS PIGT PIGU PIK3CD PIK3R1 PIK3R4 PIKFYVE PIP4K2A PIP4K2C PITPNB PKM PKMYT1 PKN1 PLAA PLCB3 PLCG2 PLCH1 PLEC PLEK PLGRKT PLIN3 PLOD1 PLOD3 PLP2 PLPBP PLS3 PMPCA PMPCB PMVK PNPO PNPT1 POFUT1 POLRMT POR PPA1 PPA2 PPAT PPCDC PPCS PPIA PPIC PPID PPIF PPIP5K2 PPM1F PPP1CB PPP1R14B PPP1R9B PPP2CA PPP2CB PPP2R1A PPP2R2A PPP2R5A PPP2R5E PPP3CA PPP3R1 PPP4C PPP6R1 PPP6R3 PPT1 PRDX1 PRDX2 PRDX3 PRDX4 PRDX5 PRDX6 PREP PREX1 PRKAA1 PRKACA PRKAR1A PRKAR2A PRKAR2B PRKCB PRKCD PRKCSH PRKRA PRMT5 PRMT9 PRORP PRPS1 PRPS2 PRRC2A PSAT1 PSMA1 PSMA2 PSMA3 PSMA4 PSMA5 PSMA6 PSMA7 PSMB1 PSMB10 PSMB2 PSMB3 PSMB4 PSMB7 PSMB8 PSMB9 PSMD1 PSMD10 PSMD11 PSMD12 PSMD13 PSMD14 PSMD2 PSMD3 PSMD4 PSMD5 PSMD6 PSMD7 PSMD8 PSMD9 PSME1 PSME2 PSME3 PSME4 PTCD3 PTDSS1 PTER PTGES3 PTGR1 PTK2 PTK2B PTP4A1 PTPA PTPMT1 PTPN1 PTPN11 PTPN23 PTPN6 PTPN7 PTRH2 PTRHD1 PUDP PUM1 PXK PYCARD PYCR1 PYCR2 PYCR3 PYGB PYGL QARS1 QDPR QPRT QRSL1 RAB10 RAB11B RAB14 RAB18 RAB1A RAB1B RAB21 RAB27A RAB2A RAB31 RAB32 RAB35 RAB3GAP1 RAB3GAP2 RAB43 RAB44 RAB4A RAB5A RAB5B RAB5C RAB6A RAB7A RABL2B RABL6 RAC2 RACK1 RALA RAP1B RAP1GDS1 RARS1 RASGRP2 RBFA RCC1 RCN1 RCN2 RDH11 RDX RELCH RER1 RFK RFT1 RGS10 RHEB RHOA RHOG RHOT1 RHOT2 RIC8A RIDA RIN1 RMDN1 RMDN3 RNASE2 RNASET2 RNF114 RNF213 RNF31 RNH1 RNPEP RP2 RPAP3 RPE RPIA RPL10 RPL11 RPL13A RPL14 RPL15 RPL17 RPL18 RPL18A RPL21 RPL22 RPL23 RPL23A RPL24 RPL27 RPL27A RPL28 RPL29 RPL30 RPL31 RPL32 RPL34 RPL35 RPL35A RPL36 RPL36A RPL36AL RPL37 RPL37A RPL38 RPL4 RPL5 RPL7A RPL7L1 RPL8 RPLP0 RPLP1 RPLP2 RPN1 RPN2 RPS10 RPS11 RPS12 RPS13 RPS14 RPS15 RPS15A RPS16 RPS18 RPS19 RPS2 RPS20 RPS21 RPS23 RPS24 RPS25 RPS26 RPS27A RPS27L RPS28 RPS29 RPS3 RPS4X RPS4Y1 RPS5 RPS6 RPS6KA1 RPS6KA3 RPS7 RPS8 RPS9 RPSA RPTOR RRAGA RRAGC RRBP1 RRP7A RSU1 RTCB RTN1 RTN3 RTN4 RTN4IP1 RUFY1 RWDD1 S100A10 S100A11 S100A4 S100A6 S100A8 S100A9 SACM1L SAE1 SAFB2 SAMM50 SAR1A SARS1 SARS2 SC5D SCAMP1 SCAMP2 SCAMP3 SCCPDH SCD SCLY SCO1 SCOC SCP2 SCPEP1 SCRIB SCRN1 SCYL1 SCYL2 SDF2L1 SDHA SDHAF4 SDHB SDHC SDHD SDSL SEC11A SEC13 SEC16A SEC22B SEC23A SEC23IP SEC24A SEC24B SEC24C SEC24D SEC31A SEC61A1 SEC63 SEH1L SEL1L SELENOF SEPTIN2 SEPTIN6 SEPTIN7 SEPTIN9 SERBP1 SERP1 SERPINB1 SERPINB10 SERPINB6 SERPINB8 SFXN1 SFXN3 SH3BGRL SH3GL1 SH3GLB1 SH3KBP1 SHCBP1 SHMT1 SHMT2 SIAE SIL1 SIPA1 SKAP2 SLC25A10 SLC25A11 SLC25A12 SLC25A13 SLC25A15 SLC25A17 SLC25A19 SLC25A24 SLC25A3 SLC25A32 SLC25A46 SLC25A5 SLC25A6 SLC27A2 SLC30A6 SLC35B2 SLC35F6 SLC48A1 SLIRP SMAP2 SMPD4 SMS SNAP29 SNX1 SNX17 SNX2 SNX3 SNX5 SNX6 SNX8 SOD1 SOD2 SORBS3 SORD SPAG9 SPART SPC24 SPCS2 SPR SPTLC2 SQOR SRD5A3 SRGN SRI SRM SRP14 SRP19 SRP54 SRP9 SRPRA SRPRB SRR SSBP1 SSNA1 SSR1 SSR3 SSR4 ST13 STAU1 STAU2 STING1 STIP1 STK10 STK11IP STK24 STK4 STMN1 STRBP STT3B STUB1 STX12 STX18 STX5 STYX SUCLA2 SUCLG1 SUCLG2 SULT1A1 SUMF2 SUPV3L1 SURF4 SWAP70 SYK SYMPK SYNGR2 SYNJ2BP SYNPO2 SYNRG TAGLN2 TALDO1 TAOK1 TAOK3 TAP1 TAP2 TAPBP TBC1D13 TBC1D15 TBC1D2 TBCA TBCB TBCD TBCE TBL3 TCP1 TDRD7 TEFM TELO2 TFAM TFB1M TFG TGOLN2 THOC5 THOP1 TIMCC TIMM13 TIMM17B TIMM23 TIMM23B TIMM44 TIMM50 TIMM8A TIMM8B TIPRL TK1 TKFC TKT TLK2 TMCO1 TMED10 TMED2 TMED5 TMED9 TMEM109 TMEM126A TMEM167A TMEM33 TMEM70 TMOD3 TMX1 TMX3 TNPO3 TOLLIP TOM1 TOMM20 TOMM22 TOMM34 TOMM40 TOMM5 TOMM6 TOMM7 TOMM70 TONSL TOR1A TOR1AIP2 TPD52 TPD52L2 TPI1 TPM3 TPM4 TPMT TPP1 TPP2 TPRKB TPT1 TRADD TRAF2 TRAP1 TRAPPC2L TRAPPC3 TRAPPC4 TRAPPC8 TRIM13 TRIM25 TRIM56 TRIM59 TRIP12 TRIP13 TRIT1 TRMT10C TRMT112 TRMT5 TSC2 TSFM TSG101 TSPO TST TTC38 TTF2 TTI1 TTLL12 TUBA1A TUBA1C TUBA4A TUBB TUBB4A TUBB4B TUBB6 TUBE1 TUBG1 TUBGCP2 TUBGCP3 TUBGCP6 TUFM TXN TXN2 TXNDC12 TXNDC17 TXNDC5 TXNIP TXNL1 TXNRD1 TXNRD2 TYK2 UBA1 UBA2 UBA3 UBA5 UBA6 UBA7 UBAP1 UBAP2 UBE2A UBE2D3 UBE2G1 UBE2G2 UBE2K UBE2L6 UBE2M UBE2N UBE2Q2 UBE2V2 UBE4A UBE4B UBL5 UBQLN1 UBQLN4 UBXN1 UCHL3 UCHL5 UFC1 UFD1 UFL1 UFM1 UGGT1 UGP2 ULK3 UMPS UNC119 UNC93B1 UPF2 UQCRB UQCRC1 UQCRC2 UQCRFS1 UQCRH UQCRQ UROD UROS USO1 USP10 USP14 USP15 USP19 USP47 USP5 USP8 VAMP7 VARS1 VAV2 VBP1 VCP VCPIP1 VDAC1 VDAC2 VDAC3 VIM VKORC1L1 VMA21 VPS13C VPS25 VPS26A VPS26B VPS28 VPS29 VPS33A VPS35 VPS36 VPS37B VPS37C VPS39 VPS45 VPS4B VPS50 VPS51 VPS52 VPS53 VPS8 VTA1 WARS1 WARS2 WAS WASHC3 WASHC4 WASHC5 WBP2 WBP4 WDFY1 WDR11 WDR12 WDR3 WDR41 WDR91 WIPF1 WIPI2 WNK1 XDH XPNPEP1 XPO6 XRN1 XXYLT1 YARS1 YES1 YIPF3 YKT6 YTHDC2 YTHDF3 YWHAB YWHAE YWHAG YWHAH YWHAQ YWHAZ ZC3H12D ZC3H15 ZC3HAV1L ZDHHC3 ZNRF2

Column: 41375_2023_2020_MOESM2_ESM.xlsx-Table_5_Venn_Overlaps-Identified_in_K-GG
Caption: A FBXO2**1**  Supplemental Tables
Genes (1240): AAAS AAMDC AARS1 ABCB10 ABCB7 ABCE1 ABHD14B ABR ACADM ACADVL ACAT1 ACBD3 ACIN1 ACLY ACO2 ACOT1 ACOT7 ACOX1 ACP1 ACSF2 ACSL4 ACSL5 ACTB ACTBL2 ACTC1 ACTN1 ACTN2 ACTN3 ACTN4 ACTR1A ACTR2 ACTR3 ADSL ADSS2 AGPAT2 AGPAT5 AHCY AHSA1 AIMP1 AIMP2 AK2 AKR1A1 AKR1C2 AKR7A2 ALAD ALB ALDH16A1 ALDH18A1 ALDH1B1 ALDH2 ALDH6A1 ALDH9A1 ALDOA ALDOC ALYREF ANAPC5 ANKRD13A ANP32A ANXA4 ANXA5 ANXA6 AP1B1 AP1G1 AP2A1 AP2A2 AP2B1 AP3B1 AP3D1 AP3M1 APEH APEX1 APLP2 APOBEC3G APP APRT ARCN1 ARF1 ARF4 ARF6 ARFGAP1 ARFGEF1 ARHGAP1 ARHGDIA ARHGDIB ARHGEF2 ARL1 ARL2 ARPC1B ARPC2 ARPC3 ARPC4 ARPC5 ASH2L ASS1 ASXL2 ATAD3C ATG3 ATIC ATP11A ATP1A1 ATP1A2 ATP1A4 ATP2A3 ATP5F1A ATP5F1B ATP5F1C ATP5ME ATP5MG ATP5PB ATP5PD ATP5PO ATP6V0D2 ATP6V1A ATP6V1B1 ATXN10 ATXN2L ATXN3 AUP1 BANF1 BASP1 BAX BCKDHA BCKDHB BCKDK BCL2 BCL7B BCLAF1 BCOR BDH1 BID BIRC6 BKGD BLVRA BRI3BP BSG BTF3L4 BUB3 BYSL C11orf68 C1QBP CA2 CACYBP CAD CALCOCO2 CALM1 CALR CAND1 CANX CAP1 CAPG CAPN1 CAPNS1 CAPZA1 CAPZB CARS1 CAT CBX1 CBX3 CBX5 CCDC47 CCT2 CCT3 CCT4 CCT5 CCT6A CCT7 CCT8 CD109 CD68 CD81 CD99L2 CDC20 CDC40 CDC42 CDK1 CDK5RAP3 CDK6 CELF1 CELF2 CEP131 CEP55 CERT1 CES1 CFL1 CHCHD2 CHCHD3 CHD4 CHD6 CHD7 CHD8 CHD9 CHFR CLEC16A CLIC1 CLIC4 CLINT1 CLNS1A CLPTM1L CLTC CLTCL1 CMTM6 CNN2 CNPY3 COMT COPA COPB1 COPB2 COPE COPG1 COPS2 COPS3 COPS5 COPS7B COPZ1 CORO1A CORO7 COTL1 COX7C CPM CPNE1 CPSF2 CPSF7 CPT2 CRTAP CS CSE1L CSRP1 CTBP1 CTDSPL2 CTPS1 CUL4A CUL4B CUL5 CUTA CYB561 CYB5B CYB5R3 CYCS CYFIP1 CYP51A1 DARS1 DAZAP2 DBNL DCAF4 DCAF5 DCAF7 DCAF8 DCPH1 DDB1 DDI2 DDOST DDTL DDX17 DDX18 DDX19B DDX21 DDX24 DDX39A DDX39B DDX3X DDX3Y DDX42 DDX47 DDX5 DDX50 DDX6 DECR1 DGUOK DHPS DHRS7 DHRS9 DHX15 DHX30 DHX9 DIAPH1 DIDO1 DIP2B DLD DLST DNAAF5 DNAJB11 DNAJC21 DNAJC7 DNAJC9 DNASE2 DNM1L DOCK2 DOCK8 DPM1 DPP7 DPP9 DPYSL2 DR1 DRG1 DSG2 DUT DYNC1H1 DYNLL1 DYNLRB1 ECH1 ECHDC1 EEF1A1 EEF1A2 EEF1B2 EEF1D EEF1G EEF2 EFNB1 EFTUD2 EHD4 EIF3A EIF3B EIF3C EIF3E EIF3F EIF3G EIF3I EIF3K EIF3L EIF3M EIF4A1 EIF4E2 EIF4G1 EIF4G2 EIF4H EIF5A EIF6 ELAVL1 ELOB ELOC EMC4 EML3 ENO1 EPHA7 EPHB1 EPHB4 EPN1 EPRS1 EPS15 EPS15L1 ERAP1 ERCC5 ERH ERP29 ERP44 ESYT1 ETF1 ETFA ETHE1 EZR F11R FABP5 FADS2 FAF1 FAHD2A FAM120A FANCI FARSB FASN FBXO22 FBXW5 FCER1G FCGR2A FDPS FDXR FERMT3 FH FIP1L1 FIS1 FKBP4 FKBP8 FLII FLOT2 FOCAD FRMD4A FRYL FSCN1 FUBP1 FUBP3 FUS G3BP1 G6PD GAA GALK1 GALM GANAB GAPDH GARS1 GART GATAD1 GATAD2B GBE1 GCLM GCN1 GDAP2 GDI1 GDI2 GEMIN5 GFM1 GFPT1 GFUS GGH GLB1 GLO1 GLOD4 GLS GLUD1 GLYR1 GMPS GNAI3 GNB1 GNB2 GOLGA7 GOLPH3 GOLPH3L GPI GPM6A GPS1 GPX1 GRB2 GSN GSPT1 GSTM1 GSTO1 GSTP1 GTSF1 GYPC H1-10 H1-5 H2AC1 H2AC20 H2AC4 H2AJ H2AZ2 H2BC1 H2BC11 H2BC14 H2BC17 H3-3A H3C1 H3C15 H4C1 H6PD HADH HADHA HADHB HCFC1 HDAC1 HDAC2 HDGF HEBP2 HECTD3 HIVEP2 HIVEP3 HK1 HLA-A HMGB1 HMGB2 HMGB3 HMGCR HNRNPA1 HNRNPA2B1 HNRNPA3 HNRNPAB HNRNPC HNRNPD HNRNPDL HNRNPH1 HNRNPH2 HNRNPH3 HNRNPK HNRNPL HNRNPM HNRNPR HNRNPU HPRT1 HSD17B10 HSD17B11 HSD17B12 HSDL1 HSF1 HSP90AA1 HSP90AB1 HSP90B1 HSPA1A HSPA4L HSPA5 HSPA8 HSPA9 HSPB1 HSPD1 HSPE1 HSPH1 HTATIP2 IARS1 IARS2 ICAM3 IDH2 IDH3A IDI1 IDO2 IER3IP1 IFT25 IGF2BP2 IGF2R ILF2 ILF3 ILRUN IMMT IMPACT IMPDH1 IMPDH2 INF2 INPP5D INTS7 IPO4 IPO5 IPO7 IPO8 IQGAP1 IRF2BP2 IRF3 IRF8 ISOC2 ITCH ITGAM ITGB1 ITGB2 ITM2B ITM2C ITPR1 ITPR2 JOSD1 KDM1A KDM4A KDSR KHSRP KIAA0930 KIF5B KPNA2 KPNA3 KPNA4 KPNB1 KTI12 LAIR1 LAMP2 LAMTOR3 LAP3 LAPTM5 LARP1 LARS1 LASP1 LAT2 LBR LCP1 LCP2 LDHA LDHB LEO1 LGALS1 LGALS8 LGALS9B LMAN1 LMNA LMNB1 LMNB2 LONP1 LPCAT1 LRPPRC LSM6 LTA4H LYPLA1 LYZ MACROH2A1 MAGEB2 MAGOHB MAN2B1 MAN2C1 MAP4 MAPK6 MAPRE1 MARCKS MARS1 MAT2A MATR3 MBOAT7 MCM2 MCM3 MCM4 MCM5 MCM6 MCM7 MCMBP MDH1 MDH2 ME2 METAP1 MGRN1 MGST1 MGST3 MIB1 MICAL1 MIF MIF4GD MLEC MORC3 MORF4L1 MRPL19 MRPL23 MRPL37 MRPL44 MSH2 MSH6 MSN MT-ATP6 MTA2 MTDH MTFR2 MTHFD1 MTHFD1L MTX2 MYADM MYBBP1A MYCBP2 MYDGF MYG1 MYH10 MYH11 MYH14 MYH9 MYL12A MYL6 MYO18A MYO1F MYO1G NAA15 NAA16 NACA NADK2 NAGA NAP1L1 NAP1L4 NAPA NAPRT NARS1 NASP NAXE NCAPD2 NCBP2 NCSTN NDUFS1 NDUFS2 NDUFS6 NDUFS8 NDUFV1 NEDD4L NEDD8 NEK9 NEMP1 NFKB2 NFYC NHP2 NIT2 NKX2-4 NME1 NME2 NMI NNT NOC2L NOMO2 NOP58 NPEPPS NPM1 NRAS NSD2 NSFL1C NT5DC1 NUBP2 NUCLEOLIN NUDCD1 NUDCD2 NUDCD3 NUDT1 NUDT21 NUMA1 NUP107 NUP155 NUP205 NUP210 NUP214 NUP35 NUP43 NUP85 NUP93 NUP98 OAT OCLN ODF2 OGT OSBPL1A OSBPL8 OSGEP OSTF1 OTULIN OTULINL OVCA2 OXCT1 P3H1 P4HA1 P4HB PA2G4 PABPC1 PABPC4 PABPN1 PAFAH1B1 PAFAH1B2 PAFAH1B3 PAICS PANK4 PARK7 PARP1 PARP10 PCBP1 PCBP2 PCBP3 PCK2 PCM1 PCMT1 PCNA PCNP PDCD6 PDCD6IP PDCL3 PDHB PDIA3 PDIA6 PDLIM1 PDSS2 PEBP1 PEPD PEX11B PEX19 PFDN2 PFKFB3 PFKL PFKM PFKP PFN1 PGAM1 PGD PGK1 PGM1 PGP PHB2 PHGDH PHIP PIK3R1 PIN1 PIP5K1A PKM PKN1 PLAA PLCG2 PLD3 PLD4 PLEC PLIN3 PLS1 PLS3 PLXDC2 PML PMPCA PNN PNP POLA1 POLE3 POLI POLR1A POLR2A POM121C POTEE POTEI PPA2 PPCS PPIA PPIB PPID PPIF PPIH PPIL3 PPM1B PPME1 PPP2CA PPP2CB PPP2R1A PPP2R1B PPP4C PPP5C PPT1 PQBP1 PRDX1 PRDX3 PRDX6 PREP PREX1 PRKCD PRKDC PRMT1 PROCR PRPF19 PRPF8 PRPS1 PRPSAP1 PRTN3 PSAT1 PSMA1 PSMA2 PSMA3 PSMA4 PSMA5 PSMA6 PSMA7 PSMB1 PSMB2 PSMB3 PSMB4 PSMB9 PSMC2 PSMC3 PSMC6 PSMD1 PSMD10 PSMD11 PSMD12 PSMD13 PSMD14 PSMD2 PSMD3 PSMD4 PSMD7 PSME1 PSME2 PSME3 PTBP1 PTBP3 PTDSS1 PTGES3 PTGR1 PTPA PTPN2 PTPN6 PTPRC PTRH2 PYM1 QARS1 QKI RAB11A RAB11FIP1 RAB11FIP5 RAB13 RAB14 RAB1A RAB1B RAB21 RAB27A RAB2A RAB2B RAB5B RAB5C RAB7A RABEP2 RABGEF1 RABL6 RAC1 RAC2 RAC3 RACK1 RAD23A RALY RAN RANBP2 RAP1A RAP1GDS1 RARS1 RASA3 RASSF2 RBBP7 RBCK1 RBM14 RBM3 RBM4 RBM8A RBMXL1 RBMXL2 RBMXL3 RCC2 RDX RECQL RHOA RHOG RLF RNASEH2C RNASET2 RNF126 RNF166 RNF167 RNF31 RNF5 RNH1 RNPEP RPA1 RPL11 RPL12 RPL13 RPL13A RPL14 RPL17 RPL18 RPL18A RPL22 RPL23 RPL24 RPL27A RPL3 RPL30 RPL37A RPL38 RPL4 RPL7A RPL9 RPLP0 RPLP1 RPLP2 RPN1 RPN2 RPS10 RPS11 RPS12 RPS13 RPS16 RPS17 RPS18 RPS2 RPS21 RPS24 RPS27A RPS28 RPS3 RPS3A RPS4X RPS4Y1 RPS5 RPS7 RPS8 RPSA RRM1 RRP12 RTCA RTCB RTRAF RUVBL1 RUVBL2 RXRB S100A10 S100A11 SACM1L SAE1 SAMHD1 SAMM50 SAR1A SARAF SART1 SART3 SATB1 SATB2 SCAMP1 SCAMP2 SCAMP3 SCAMP4 SCARB2 SCCPDH SCFD1 SDHA SEC22B SEC24A SEC24C SEC61A1 SEC63 SELPLG SEPTIN2 SEPTIN6 SERINC1 SERPINB1 SERPINB6 SERPINB8 SERPINH1 SET SETD3 SETDB1 SEZ6L2 SF1 SF3A1 SF3B1 SF3B3 SF3B6 SFN SFXN3 SHARPIN SHMT2 SKIC3 SKIC8 SKP1 SLC12A2 SLC15A4 SLC19A1 SLC1A4 SLC1A5 SLC22A16 SLC25A1 SLC25A11 SLC25A5 SLC25A6 SLC2A1 SLC2A5 SLC38A2 SLC38A9 SLC3A2 SLC43A1 SLC43A3 SLC67A1 SLC6A8 SLC7A5 SMAD1 SMAP2 SMARCA1 SMARCA2 SMARCA5 SMARCC2 SMC1A SMC2 SMC4 SMCHD1 SNAPC4 SND1 SNRNP200 SNRPA1 SNRPB SNRPC SNRPD2 SNRPD3 SNU13 SNX27 SOD1 SPN SPR SPTBN1 SQSTM1 SRM SRP14 SRP68 SRP72 SRP9 SRRM2 SRSF3 SRSF6 SRSF9 SSB ST14 STAM STAT1 STAT3 STIP1 STMN1 STRAP STUB1 STX7 STX8 STXBP2 SUB1 SUGT1 SUMO4 SUPT16H SUSD3 SYNCRIP SYPL1 TACC1 TAGLN2 TALDO1 TANGO6 TAP2 TAPBP TARDBP TARS1 TARS2 TARS3 TBC1D15 TBC1D31 TBCE TBL2 TCEA1 TCEAL4 TCIRG1 TCP1 TFG TFRC THOC2 TIMM13 TIPRL TKT TLN1 TLN2 TMED9 TMEM167A TMEM33 TMPO TMX3 TOLLIP TOM1 TOM1L1 TOMM70 TONSL TOP1 TOP2A TOP2B TOR1A TOR1AIP1 TPD52 TPD52L2 TPI1 TPM4 TPP2 TRA2A TRA2B TRAPPC10 TRAPPC11 TRAPPC4 TRIM25 TRIM28 TRIM44 TRIM56 TRIP12 TUBA1A TUBA4A TUBB TUBB2A TUBB4B TUBB6 TUBG1 TUBGCP2 TUFM TXN TXNDC17 TXNIP TXNL1 TXNRD1 TYROBP U2AF1 UBA1 UBA2 UBA3 UBA6 UBAP1 UBAP2L UBASH3B UBE2D2 UBE2E1 UBE2K UBE2N UBE2O UBE2V2 UBE2Z UBE3A UBQLN2 UBR1 UBR4 UBXN1 UBXN7 UFL1 UGDH UGP2 UHRF1 UNC45A UNC5C UQCRB UQCRC1 UQCRC2 USP13 USP14 USP16 USP25 USP47 USP5 VAMP7 VAMP8 VARS1 VASP VAT1 VAV1 VCL VCP VDAC1 VDAC2 VDAC3 VIM VLDLR VPS33B VPS35 VPS36 VSIR VTA1 WDFY1 WDFY4 WDR1 WDR82 WRNIP1 XAGE1A XIAP XPC XPO1 XPO7 XRCC1 XRCC5 XRCC6 XRN2 YARS1 YBX1 YIPF4 YWHAB YWHAE YWHAG YWHAH YWHAZ ZC3H14 ZC3HAV1 ZMPSTE24 ZNF407 ZNF451 ZNG1A ZNRD2 ZYX

Column: 41375_2023_2020_MOESM2_ESM.xlsx-Table_5_Venn_Overlaps-Differentially_expressed_RNA
Caption: A FBXO2**1**  Supplemental Tables
Genes (453): ABHD4 ABI3BP ACSL1 ADA2 ADAM19 ADAMTS10 ADAR ADGRL3 ADM2 AK1 AKAP12 ALPP AMOTL2 ANK2 ANTXR1 ANXA2 ANXA8 AP1S2 APOBEC3A APOBEC3F APOBEC3G APOE APOL1 APOL2 APOL3 APOL6 ARHGAP5 ARHGEF37 ARL4C ASB2 ATF3 ATP10A ATP6V1C2 AXL B2M B3GNT5 B3GNT7 BATF2 BCL3 BCO2 BEND5 BIRC3 BLNK BLZF1 BRSK2 BST2 BTG2 BTN3A1 C3 C3AR1 C3orf80 CACNA1I CASP1 CCDC194 CCL2 CCL23 CCL3 CCL3L1 CCL4 CCL4L2 CCL5 CCR1 CCR5 CD180 CD209 CD274 CD40 CD5 CD74 CD80 CD83 CDC42BPG CFP CGN CHCHD5 CHMP5 CHST12 CHST2 CIITA CIMAP1B CLEC4M CLIC2 CLIC5 CMPK2 CMTR1 CNP CNRIP1 COL15A1 COL9A2 CPNE5 CRTAM CRYBG1 CSF1 CSMD3 CSRNP1 CTSG CTSW CUL1 CXCL1 CXCL10 CXCL11 CXCL8 CYBB CYP19A1 CYP2J2 DAPP1 DDO DDX60 DDX60L DEFA4 DEPTOR DHX58 DLL4 DLX3 DMRT3 DTX3L DUSP2 DUSP8 DYNLT1 DYRK3 EIF2AK2 EMILIN2 ENAH EPAS1 EPHB2 EPSTI1 ERICH3 ETV4 ETV7 FAM135B FAM167A FARP1 FBXO21 FBXO25 FBXO39 FBXO6 FCGR1A FCGR2C FERMT2 FEZ1 FGD2 FGF2 FILIP1L FNDC3B GBP1 GBP4 GBP5 GCA GCNT2 GCNT4 GDF6 GLI3 GMPR GPR180 GPR65 GPR84 GPRC5C HEG1 HELZ2 HERC5 HERC6 HESX1 HFM1 HGD HLA-B HLA-DPA1 HLA-DRA HLA-DRB1 HLA-DRB5 HLA-E HOXC4 HPSE HRH1 HSH2D HSPA1A HUNK ICAM1 IFI16 IFI27 IFI35 IFI44 IFI44L IFI6 IFIH1 IFIT1 IFIT2 IFIT3 IFIT5 IFITM1 IFITM3 IGFBP4 IGSF1 IKBKE IL10RA IL12RB1 IL15RA IL1B IL1RN IL23A IL2RB IL32 IL4I1 IL7 IRAK2 IRF2 IRF6 IRF7 IRF9 ISG15 ISG20 JUN JUNB JUP KCNH2 KCNK10 KCNMB1 KCNN1 KCNS3 KLHDC7B KLHL5 KMO LAMP3 LAP3 LGALS3BP LGALS9 LGMN LIFR LIMA1 LPL LSP1 LTC4S LY6E LYZ MAFB MAML2 MAP1LC3A MASTL MATN2 MCF2 MEFV MEGF6 MISP3 MLKL MLPH MNDA MOXD1 MPEG1 MS4A7 MT2A MTF1 MTMR11 MUC13 MVP MX1 MX2 MYBPH MYD88 MYO1B MYOZ1 NAMPT NATD1 NAV3 NBPF6 NCKAP5 NCOA7 NEBL NEURL1B NEXN NFE2 NFE2L3 NFIA NFKB1 NFKB2 NFKBIA NFKBIE NFKBIZ NLRC5 NOD2 NOVA2 NPTX2 NT5C1A NTRK1 NUPR1 OAS1 OAS2 OAS3 OASL OPTN OSM OTOF P2RX7 PALLD PARP10 PARP12 PARP14 PARP9 PATL2 PAX5 PAX6 PCDH12 PDE4B PDGFRB PDGFRL PEAK3 PHF11 PIK3AP1 PINK1 PLA2G4C PLAUR PLEKHA4 PLEKHH1 PLEKHO1 PLPPR4 PLSCR1 PML PNCK PNPLA1 PNPT1 PPM1K PRLR PROCR PRR29 PRR5L PSMB9 PTX3 RAB37 RAB8B RASGRP3 REC8 RELB RGL1 RHEBL1 RIGI RIN2 RIPOR2 RNASE10 RNASE6 RNF213 ROBO1 RSAD2 RTL5 RTP4 RUFY4 SAMD4A SAMD9 SAMD9L SBSPON SCIMP SCO2 SDS SECTM1 SELL SEMA4A SEMA6A SERPING1 SH2D2A SH3TC2 SHE SHFL SHISA5 SIGLEC1 SIGLEC12 SIGLEC14 SIRPG SLAMF7 SLC12A3 SLC12A8 SLC15A3 SLC16A6 SLC16A9 SLC17A7 SLC1A3 SLC2A6 SLC6A8 SLC8A1 SLC9A9 SLFN12 SMIM10L2A SMTNL1 SOX21 SP100 SP110 SP140L SPTBN5 SPTLC3 STAP1 STAR STAT1 STAT2 STAT4 SUCNR1 SYTL1 TAGAP TAP1 TAP2 TASL TBC1D10C TCF23 TENT5C TFEC TGFBI THEMIS2 THTPA TIFAB TJP1 TLR3 TLR7 TM7SF2 TMCC3 TMEM150A TMEM229B TMEM37 TMEM8B TMT1A TNFAIP3 TNFAIP6 TNFRSF21 TNFRSF9 TNFSF10 TNFSF13B TOR1B TP53INP1 TP53INP2 TRAF5 TRANK1 TREML1 TRIM14 TRIM21 TRIM22 TRIM31 TRIM5 TRIM69 TRIM71 TTC39B TYMP UBA7 UBE2L6 UNC93B1 USP18 USP44 VCAN VSIG10L WNT10B XAF1 XRN1 ZC3H12A ZC3H12D ZCCHC2 ZFHX4 ZMYND10 ZNF462 ZNF488 ZNFX1

Column: 41375_2023_2020_MOESM2_ESM.xlsx-Table_5_Venn_Overlaps-Involved_in_cytokine_signaling
Caption: A FBXO2**1**  Supplemental Tables
Genes (176): AKT1 ARF6 ARHGEF1 ARHGEF10 ARHGEF2 ARHGEF6 ARHGEF7 ATG13 AZU1 BAK1 BAX BLVRB CAMK1 CAMK2D CDC42 CERT1 CHP1 CHUK CRK CRKL CSNK2B CSTB DGKZ EIF1 EIF1AX EIF2A EIF2B1 EIF2B2 EIF2B3 EIF2B4 EIF2B5 EIF2S1 EIF2S2 EIF2S3 EIF3A EIF3B EIF3C EIF3D EIF3F EIF3G EIF3H EIF3J EIF3K EIF3L EIF3M EIF4A1 EIF4A2 EIF4B EIF4E EIF4EBP1 EIF4G1 EIF4G2 EIF4G3 ELP1 FAU FES FKBP1A GNAI3 GRB2 HCK HSP90AA1 HSP90AB1 HSP90B1 HSPB1 IKBKB INPP5D IQGAP1 IRAK3 ITPR1 ITPR2 LAMTOR3 LASP1 LYN MAP2K1 MAP2K2 MAP2K3 MAP2K4 MAPK1 MAPK14 MAPK9 MAPKAPK5 MPO MYL12A MYL12B MYL6 NCF2 NDUFA13 PABPC1 PAIP1 PAIP2 PAK2 PDIA3 PIK3CD PIK3R1 PIK3R4 PLCB3 PLCG2 PLCH1 PPP1CB PPP1R14B PPP2CA PPP2CB PPP2R1A PPP2R2A PPP2R5A PPP2R5E PPP3CA PPP3R1 PRKAA1 PRKACA PRKAR1A PRKAR2A PRKAR2B PRKCB PRKCD PTK2 PTK2B PTPA PTPN1 PTPN11 PTPN6 RAC2 RACK1 RALA RAP1B RHEB RHOA RHOG RHOT1 RHOT2 RPS10 RPS11 RPS12 RPS13 RPS14 RPS15 RPS15A RPS16 RPS18 RPS19 RPS2 RPS20 RPS21 RPS23 RPS24 RPS25 RPS26 RPS27A RPS27L RPS28 RPS29 RPS3 RPS4X RPS4Y1 RPS5 RPS6 RPS6KA1 RPS6KA3 RPS7 RPS8 RPS9 RPSA RPTOR SYK TRADD TRAF2 TSC2 TYK2 UBE2N WNK1 YWHAB YWHAE YWHAG YWHAH YWHAQ YWHAZ
